Gene lists read by software from the paper's tables and supplementary files (Rummagene). Names were converted to human gene symbols, whatever the organism studied; row order is not kept.

Genes (14): PITX2 RUNX1 YBX2 RPF1 PITX1 PAX6 HEY1 SOX11 HES1 ZFP36L1 MSX1 HEY2 TEAD2 SOX8
Column: jrd-62-093.nxml--Unnamed_0
Caption: presence of responsive regions for SOX2 in the upstream region of Prop1 (Fig. 3A, **Table 4**)  Reporter assay of transcription factors for serially truncated reporter vectors of the Prop1 5’-upstream region(–2993/+21)SOX2MSX2PAX6PIT1PITX1PITX2RPF1SOX8SOX11Controla)

Genes (8): SOX2 RPF1 PAX6 MSX2 SOX8 SOX11 PITX1 PITX2
Column: jrd-62-093.nxml--Reporter_vector

Paper: PMC4768783
